Paper: PMC4474419
Source: Rummagene, which extracts columns of genes from supplementary tables. Genes are given as human symbols even where the study used another organism, and not in the table's order.

Column: 1471-2164-16-S7-S9.nxml--Gene_symbol
Caption: rank of 27 malaria genes, which have been validated in previous published studies. Table **3**  Rank of other malaria-associated genes from literatureBSGIL6IFNGIL1BIL10IL8IL4IL1ACD40LGHLA-DRB1HLA-BHAVCR2FUT9NFκB1HBA1HBA2HLA-DQB1HAVCR1GNASIFNGR1CXCL1MBL2CCL20IL12BIFNAR1PROCRIL22
Genes (27): CCL20, IL4, GNAS, CXCL8, CD40LG, NFASC, IL12B, HAVCR2, HLA-DQB1, IL10, IL22, HBA1, HLA-B, FUT9, HBA2, IL1A, HLA-DRB1, CXCL1, BSG, PROCR, IFNGR1, IFNG, IFNAR1, IL1B, HAVCR1, IL6, MBL2
